Gene lists read by software from the paper's tables and supplementary files (Rummagene). Names were converted to human gene symbols, whatever the organism studied; row order is not kept.

Genes (7): GAPDH, IL10, IL6, MYC, POU5F1, PTGES2, VEGFA
Column: 12885_2019_5670_MOESM2_ESM.docx-0-Gene
Caption: against glyceraldehyde 3-phosphate dehydrogenase (GAPDH) gene expression. Primers used are listed in Additional file **2**  Table S1. The primer sequences for quantitative real-time PCR used in the study. (DOCX 14 kb)

Paper: PMC6515680
